Paper: PMC4214635 (part 3 of 5)
Gene lists read by software from the paper's tables and supplementary files (Rummagene). Names were converted to human gene symbols, whatever the organism studied; row order is not kept.

Column: pgen.1004772.s004.xlsx-838_321-Gene_symbol
Genes (497): KLHL29 IRGM PAPOLA RAX DPEP1 TRABD2B GUCY1B1 MARCHF5 ADAD2 ADCY10 RUFY3 NEK3 KLC4 STARD13 PLPPR3 C1QC OR10H2 BLOC1S4 CEMIP RNF169 OR10A6 EN1 MDGA2 AFF1 THBS3 TMEM51 HMOX1 TNR HSCB UACA GALNT6 PLCH2 KCNH6 DOT1L SAPCD2 CCDC88A VN1R5 PPP4R3B NFASC CASKIN2 OR10A5 MBTD1 CHD6 OTOP1 GGA2 CSAD PIBF1 PLEKHO2 TLR1 ANKRD50 SIGLEC9 PHACTR4 ARID4A PPP4R1 DSP TOGARAM1 LAMC1 ABHD12 LGI2 FBRSL1 TRIP11 SAFB PTPRO UNC13C FLVCR1 TRIL UGT2B28 PCDH18 RDH8 HELZ2 GAPVD1 ADAR CCDC8 ATP4A NLK SLC29A1 PYGO2 DBN1 TNRC6C TNIK ZNF208 COG2 GPLD1 MTSS2 ANKLE1 IRF2BPL CDC16 SNORC KDM4A PCNX1 AFAP1L2 CLMB TUBB4B PHLPP2 COL5A3 SDE2 LRRN1 MYH7B USP47 POGK NUDT12 MST1R NAV1 SLC37A3 ZDHHC21 GFPT1 CLSTN2 IGF2BP2 FAM221B NUMA1 IQGAP3 SFMBT1 LAMA2 ZBTB7A ABHD10 TREH N4BP2L2 EPS8 API5 SNF8 FCAMR COXFA4L2 PPA1 PIGV FBXL19 CCSER1 LAMC3 MGAM SNX18 STK10 HTT RFPL3 GJB6 ARID1B TEP1 APBA2 ZAN CASKIN1 FGFBP2 MTCL1 ATF6B CASS4 SLAMF6 KDM4D FAM181B ZDBF2 PEPD KDM4B TEKT5 TXNL4A PLCL1 ALS2 TTC39A FANCM HOGA1 ENOSF1 PCID2 CHPF IL20RA FARP1 APOL1 HBS1L ABCB11 NAGK FNDC3B CLCNKB NID1 MKI67 CIZ1 MCF2 ZNF557 FREM1 ZNF44 ZNF407 ZNF536 DNER CDK14 KCNS2 POLQ TMEM132B HERPUD1 RHPN1 RPGRIP1 GUCY1A2 VIPR2 ZNF160 FLNB MICAL3 OR52R1 CIC UBN2 SVIL SYT16 C2orf78 SDK1 OR51G2 MUSK USP6NL SIGLEC12 SYT3 NR1H4 PLCZ1 CFAP298 USHBP1 SNAPC2 LMTK2 TGM3 LPA LMNB2 GDPD3 SLC25A41 INPP5K SORCS1 ZNF519 POMC IDH1 TMEM132A TPP1 MYO5A POGLUT2 GNL2 LRRC10 DNMT3B HEMK1 SEC14L1 CCDC88C DNAH5 PANK2 NDUFA8 PROX2 TLN1 HRH1 OR1G1 HPS1 PCDHB15 MSR1 DNAH10 TSHZ3 TAOK2 INPP5F DOP1B ODAD3 ZNF800 NWD1 RNF138 KLRG2 DMAC2 ZRANB3 ZNF469 ITGB7 PDE4DIP TULP4 RASGRF2 OR9A2 WDR43 RPS6KL1 MXRA7 MT1M SAMHD1 OR5K1 CD160 ZNF655 TTN ABCB10 LYRM7 SLC12A3 ATRX ZNF433 PTPN18 PTPMT1 EFEMP2 PACC1 USH2A MYH3 NOL8 ZCWPW1 MIB2 ADSS1 CFB UTP4 MBTPS1 PDGFRL VSIG10 SLK SLC26A6 HEPHL1 EIF4E1B ZNF471 PARVB BYSL ABI3BP DOCK5 C1orf162 PLEKHG6 BDP1 ITGA3 DCHS1 ART5 SYNE3 DNAH6 MYO7B WDR91 ABCG1 DENND4B IL6ST AFAP1L1 CA8 HEATR1 ACTR5 DYNC2H1 PKHD1L1 RASAL3 MDN1 CEP85 SVOP ABHD4 SNRPB2 ST6GAL2 ENPP1 VNN1 KIF3A TAF1B CD109 IL18RAP GUK1 MAN2A2 GORASP1 NBAS DYRK1B IFNAR2 RBBP6 C14orf132 CORIN GPR139 RAB11A APOBEC2 EIF2D SETD1A CHAMP1 LRP4 CCDC70 FAN1 DDX10 MRPL21 TBC1D30 WHAMM PAX1 FCN3 OR51G1 TCP11L2 RUFY1 TMEM80 NAALADL2 TMEM67 CSMD2 EP400 SLC18A1 HIPK1 RIPOR2 LRRN4CL MRTFA VWF FANCE UBE3D DNAH3 TPO RUNDC1 GAL3ST2 ARHGEF28 C2orf42 IGHMBP2 RABIF ENAM IL22RA2 INHA DALRD3 SLX4 IL36B ANGPTL4 ZEB2 NDC80 ABCA1 DYNC1H1 APLP1 PM20D1 CEP295 LRRC14B TMC3 FSHB NOP56 LEMD3 POSTN ATRN SGSM2 SRRM2 PIEZO2 RYR3 PKD2 CD163L1 TMEM38A MIPOL1 CARD11 SLC34A3 STRN3 QRICH2 CCDC85C ZNF138 GSN BRD9 SPSB3 CCDC87 PIGG ACSL6 WDR87 CEP290 ECE2 DIP2B STAR FAM171B GNA15 ZNF335 D2HGDH SLC5A8 MUC2 LETM2 TCOF1 TTC39B ADGRB2 KRT73 SEC24A OR4C15 OR1J2 NOL4L ADAMTS16 STXBP2 FRMD1 MMP24 CPEB2 TRIM58 FANCA UROC1 APC ALDH1L1 UMODL1 CCDC171 KANK4 HHIPL1 NUDT7 SLC22A24 PON3 CYP2E1 KLF15 RREB1 MYH9 FBXO28 EDRF1 TTC12 RABL6 ME2 FAP ZNF565 FAM220A LRRC56 SEMA7A CADPS2 LRRFIP1 ATP13A1 MOV10L1 FOXC2 ABCB9 SLC47A2 OR51V1 ZMYND19 NVL TIMELESS PARD3B ADCY4 ULK2 SCAP ZNF862 IL33R MYBPC3 KCTD18 CHST15 DDX54 GSDME PKD1L1 KNDC1 TENM3 IL34 ZNF837 TANC1 GRIA2 CYB561D2 HIPK2 PTBP1 EPB41L1

Column: pgen.1004772.s004.xlsx-884_336-Gene_symbol
Genes (390): DMXL1 SAXO1 TRAPPC8 BAZ1A SPATA31E1 KIFC1 OXSM KCNJ15 MUC4 RPS6KA5 EMILIN2 DIDO1 LAMB4 TCFL5 PLIN4 MROH9 ZNF785 QTMAN ZWILCH GYS2 SOX6 PRKDC RACGAP1 TAL1 HECTD4 HOMER2 SLIT3 EEPD1 ALDH7A1 SPTBN5 WAS NPFFR2 COL15A1 HRG ZNF653 PRKAB1 SMG8 PTPDC1 LSP1 SLC39A1 DPEP3 MSH6 PLS1 ZNF729 MAGI1 ZFP1 BFSP1 SPOCK3 DIS3L2 IVD VWDE HACL2 COL19A1 CENPB SPON1 HSD17B8 ADAM8 ZNF552 GGN JCHAIN KCTD19 HLA-F DONSON CASZ1 OVOL3 FCAR SORL1 KATNAL2 KMT2A EHD1 MAPK14 LRP1 TDRD1 CPB1 SPMIP9 C11orf86 C12orf71 ZSCAN23 CFAP65 NHERF2 PTPN13 ZBED11 FJX1 C8orf33 FCHO2 SPTY2D1 SESN1 RPL11 MYCL GOLGA6D L1TD1 PDIA6 C10orf90 ADGRA1 SCAND3 TTK OR11L1 PIAS4 KPNB1 FOXE1 MGA CACNA1D AGRN TMCO5A GDPGP1 BAHCC1 PLEKHG1 COBLL1 NWD2 MIB1 EPHA10 TRAF2 PDSS1 TRIM77 FAAP100 ACSS1 RHBDF2 ATP4A APC ARHGAP10 GLB1L3 RNF19A TMEM102 SPNS2 MTF1 EHMT1 HMOX1 ZNF821 HOXB2 ZNF563 DCAF11 RAPH1 SACK1D ERMAP AMER3 ABCB8 C1RL TRMT10B RDH16 LCE1F CUL7 DYRK1B DHX29 PGLYRP4 LRIG1 SGSM1 HELZ2 G3BP2 CEP250 EVC2 TRIP4 TMEM63A TTN PTPRN2 ENPP7 RNF40 CPNE6 PLEC CDH13 ZSCAN30 KIT SETD1A DNAH5 SPATA31H1 CPED1 ZNF764 HPS6 FBXL13 CNTN2 HEATR5B TNS1 LRRC45 TPSAB1 ABCC10 ZNF473 CNGA4 CREBBP KRTAP5-7 THAP3 SCN8A TNRC6A RBP1 CRYBG2 CCDC141 CDK13 ACY3 RPAP1 SYDE2 NANOS1 FARSA SLC26A5 MMP14 MAN2C1 GON4L BMAL2 MADD VPS4A KIAA1549 SCN1A UGT1A8 TEX15 TICAM1 TSPYL2 RPL3L PKD1 ELP1 PSMB2 IL12RB1 PPP1R36 GTF2F1 AGXT2 PCYT1A THBS3 VLDLR ACADSB CES2 TDRD10 CACNA1B SPTB SPATA24 PKD1L1 RTL9 DNAH2 RIMBP2 PDZD2 ATP2B4 TBCE AMFR TUBGCP6 ARAP3 HTT RP1 DLST AJAP1 COL22A1 C1QTNF12 WDHD1 PDE4A ABHD13 WDR70 PEX2 SFMBT1 DGKE BEST4 MYH14 SLC38A4 TULP1 PCLO RAD51AP1 XPO4 PDE3A DNHD1 EFNB1 OPN1SW MSH3 CIC MIEF2 NUP107 CADPS NUP214 GOLGB1 GRSF1 POMT1 PTPRK H2AX MBD6 ZNF510 XRCC5 FCRL2 FBP2 PNPLA8 IFT54 MAPKBP1 MIXL1 RNF38 CELF4 PER1 GSR BEST1 HNRNPU NOTCH4 DUSP6 INTS5 DNAJC24 EIF4G1 CLEC16A SYT14 FKBP15 WDR81 KRT36 ELMO2 FOXF2 TTC31 MEGF9 ASAP1 CASP5 PGLYRP3 AHDC1 AKAP11 STC1 DYSF NBAS SERPINB13 FNDC3A DNAH1 FLYWCH1 MAEA PARVB C1orf116 PPP1R26 TRA2B TYRP1 TRAPPC2 SHPK PROM1 SLC35F1 PTPN23 ZNF469 SAMD9L RPS6KL1 TYRO3 COL3A1 ENTR1 FZD8 PCDHB7 MED1 NACC1 CYP4F3 BAIAP2 FOXO4 FIGNL2 CCDC88A MRGPRX2 PKDCC PDE6A TFR2 SF3B2 MED12L C6orf89 ZNF236 RAPGEF6 ZNF808 FAAH2 URB1 NCR3LG1 TYK2 GSTM3 KIF26A TNNI1 PRKAG3 DCTPP1 SARM1 PTPN3 ALDH3A1 ACTN2 FRAS1 VPS52 HP1BP3 CASKIN1 CNKSR1 HMOX2 KIF27 BAIAP3 PLSCR2 HEATR4 DOCK6 DNAH6 ITPR2 SCN3A ATP8B2 SLITRK2 PIK3C2G UCP2 SPEF2 SYNE1 TRPC6 ITGAM KIAA1958 BTNL9 ABTB2 ARID1B MYBPHL CES5A AHNAK DIP2C BSN DGKK LMTK3 KIF7 SGSM3

Column: pgen.1004772.s004.xlsx-893_339-Gene_symbol
Genes (334): N4BP2 UQCRC1 THOC5 ADAM2 CCDC175 PRR3 GAA PIF1 DPT A1CF ALPK2 ZNF276 REG3A APOB GRAMD2B NECTIN3 PCNT KCNK15 PSD3 CLCN5 BRPF3 OR1C1 VWA2 SLC2A2 RBCK1 XRN2 GRB2 HRG TMEM184C CBARP SMARCD3 MEGF6 SIK3 SCN2A WNT10B MYO1E FBXO21 LCOR IGFN1 GFPT2 LOXHD1 EPN3 CACNA1A KANSL1L EPB41L5 LBP CBX2 MCM3AP PLIN4 FAM107A NBAS MRM1 FCAMR C14orf119 LIAT1 SLC11A2 KRT13 CRKL AKAP9 TREH DNAH6 ABLIM2 TNXB DAD1 ZNF641 PLXNB3 LAMA4 FANCM MRPS30 DOCK10 ZMPSTE24 EPHA2 IGF2R WWC2 MDFIC GCNT1 LAMA5 YARS1 ZSWIM2 BAIAP3 PCGF6 PACSIN1 FAM50A NNT TAF5 ZNF512B C8orf58 MORC3 SLC5A9 ATOSB TUB INSYN1 SPN GFI1 EPHA6 SLC45A3 NKX6-3 CAV1 DROSHA NDC1 CATSPERT RP1L1 PHLDB1 WDR1 ARHGEF25 FIBCD1 MARCHF11 ENOPH1 FLNC RPE65 ITPRIPL2 ARAP2 RBM15 SLC17A3 C2orf42 CARD6 DGKZ ACBD5 RAD50 LTB ZNF454 LRTOMT PIWIL3 EPOP SMYD2 ZC3H14 HSPD1 OSGIN2 CTSC NAGA PGRMC1 USP13 FAM53A SH2B3 TCF20 ZNF841 CYTH3 PHLPP1 PKHD1 CRYAB BICRAL TREML1 HTT PXYLP1 FAAP100 UQCR11 MYRF ZNF609 USP2 DDX60L KRT37 SLITRK2 MAZ TECRL GARIN5A TXNDC11 ZNF142 ALMS1 VPS13C CEP350 CACNA2D2 CYB5D1 DOP1A SPTSSB CDKN1A SCNN1D MAP3K19 ONECUT3 GDPD4 PCDH15 C4BPA SOX30 LURAP1L ARPC1A KDR DAGLB AGBL2 PPP1R16A ACSM4 TNK2 CCDC88C PAN3 TTC31 SULF1 SRRM3 KCNK7 B3GALT5 AJAP1 KCNK5 THEMIS CACNA1S GRID1 BPTF TRPM6 DNAH14 SAMD9L GREB1 FSHR AHI1 APMAP ZNF638 NFKBIZ KNDC1 VSIG10L MBLAC1 MUC5B WWP2 MUC4 MCM4 SPG7 LY9 IFI16 CAMTA2 CBY2 COL15A1 CEP164 ABCB11 KLF4 KRT222 ACSL3 SLTM TAP2 FGFBP3 PRSS56 HS6ST2 ART1 CATSPER1 MYT1L MAP1S DFFA ZFHX3 LGR6 AP5B1 HYDIN ZNF844 COL4A4 BARD1 LAYN UVRAG CD36 MYO1A PPP1R16B ADAMTS19 SLC9A7 ATM XKR9 RBM33 FGD5 LRRC2 ZNF3 SLC12A9 CPNE4 RNF125 BEND3 SCARF2 COL7A1 FOXP1 SRRM2 HIVEP2 ARMCX4 MMP8 MAPKAPK3 PJA2 RIN2 GPR119 CNTRL ANO7 BPI IGLON5 LRP2 CCDC142 DNAI2 MBP RYR3 TMPRSS5 NIBAN2 KIR3DL2 ZNF556 DNAH3 PLD2 PTPRJ THBS2 KAT6B GRM6 RASL11B ZNF777 ARHGAP32 ASGR2 POLD1 CSPP1 CYP4F2 SUPT7L STAG1 ZNF423 MED13 KHDC4 EGFR TRMO KIAA1210 CDC42BPG BBS1 ZNF253 CEBPD PDCL DNAH9 CCDC91 RBM15B SCAMP3 IFT140 PARD3B ERI3 HMX2 NFXL1 ARRDC2 NHSL1 IQCN CIT ACTN1 ZNF519 FMNL3 ERG GNB3 ACER3 BAIAP2L2 RTN4R GANC LRP4 TUBA8 ACP2 ELL2 SH3TC1 GFM1 DAPK1 RBFOX1

Column: pgen.1004772.s004.xlsx-985_382-Gene_symbol
Genes (343): CDKL3 USP20 SMG5 ATP23 ADAMTS4 GALR3 METTL21A SACK1H DOCK6 MC1R ZNF441 GSTA1 METTL14 FURIN ANKK1 DFFA COA8 LSM14B RHOBTB1 ADCK1 SALL1 PRRC2C SBSN C11orf96 TSEN2 TXLNB GEMIN4 PAX8 CEP290 CAPN14 SLC35F1 GORASP1 PLAGL1 OR2F1 RRM2B TMEM185B E4F1 AHDC1 SIGLEC1 CAPN2 EEF1D CPOX ZFP69B F2 ALDH1L1 ACSM1 NEURL4 KRTAP4-6 NIPSNAP3A URB1 FANCM JAM3 RNASEL PCDH15 RIF1 SLIT3 VILL CUBN SEC14L2 COL20A1 TNRC18 PKD2L2 CD59 KCNJ14 NACAD CPT2 RUVBL2 GASK1B NCOA7 SAMD8 ZC3H18 KLHL21 EGFR NDUFB6 COPS4 ZNF687 ITCH BTBD17 SFI1 ACIN1 RNF17 CFAP43 LMF1 RNF220 PDZD2 PTPRC POLQ SLC17A3 HAUS5 DENND4A GARIN5B DLEC1 DIS3L2 ADGRL2 MACF1 SLC25A37 JMJD8 VWA5B2 RXYLT1 TOPBP1 SLC25A41 GCAT ARHGEF10L PRDM1 FAS CYFIP2 ASTN2 PLEKHG1 SUSD6 LRP11 RBFOX3 GRAMD2B PIGB CARD10 IGSF5 LLGL1 ACACB ITPR2 LTBP4 TGM1 BDKRB1 TOX NINL CCDC150 OBSCN RNF213 CCDC82 MANBA SPON1 SFSWAP SYT8 LRRC66 ATG4D DMBT1 POU2AF3 NRP2 CORIN NBEAL2 SLC45A1 LRRC20 NPAS3 PLD2 SNX14 SGSM3 JHY CUX1 CHRNA3 PPP1R15B GPR139 PCNT BCR NOP53 ATP5F1B RFX6 RMND5B MYOM1 CASC3 CEP41 CTCFL ZNF587B DNAH7 TMPRSS11F ALPP LRRC23 TMEM59 ASCL1 ADM2 GRIN2C DENND1C GRN LARP4B CARM1 GLB1L RAB40C BICDL1 MSR1 CACNA1C NBEAL1 MYH9 PRPF31 COL6A3 HGS IFRD2 FLG C5 USP2 NPFFR2 CENPM MEX3C TRIOBP MED16 STAB1 CIDEA IDS RCL1 NAA16 VNN2 ATR WRAP53 TEX10 HOXA13 USP42 VWF TMEM132B ZNFX1 ENPP2 CCDC61 GAD1 GALNT17 ZNF831 SPATA2 PTPRJ NANOS1 RIOK1 ELAPOR2 TTPA ZAN KCNMA1 AHNAK DHCR7 DNAJB8 CYB5R1 CPN1 ZBTB43 SPN TTN TRPV3 GAR1 B4GALT3 PCLO CYP4A11 LMBRD1 DPYD CLASRP LRP2 APOL5 MTMR14 CDH4 DNAJC1 BICD1 OR10H2 ADGRV1 NOTCH1 NCDN PIEZO1 RPS11 RRAGD ZNF546 PLIN5 CNTNAP2 ZNF34 ITGB2 ZNRF4 RNF39 JPH2 UBE2S ZBTB7A SLC22A23 VNN1 USP31 TSKS PIGR DEPDC5 CEACAM4 TOP1MT TBC1D2 RERE USP44 EPHB4 ABLIM2 SPG11 VWA5B1 MOB1B NGLY1 GSX1 ZDHHC13 ATP8B1 CGN GATAD2A KIF2B NOTCH3 PRR22 CABLES1 SPATA13 MCPH1 PLEKHA6 CYP7A1 HOXC10 ASPDH SLC15A5 AEBP1 CYP2W1 VPS13D FHIP1A ESPNL AAGAB TG TCOF1 LTA4H EPB41 CTBP2 MYH15 SLC5A2 RIPK3 KRABD3 PIK3R5 MYO1F ZNF408 OR5K3 PELI1 OR10H5 TRPM4 TSBP1 ACTN4 CIZ1 DYNC2H1 ADAM19 NID2 HAS1 ANAPC4 HSPA4 DHX8 TGM6 ADAMTS10 KMT5C LATS2 ACTL6A PLCB1 GSG1L TCERG1 MATK POLRMT LST1 PAN2 GRHL3 ADPRHL1 PUM1 XRCC3 TSPAN2 ST7L ZNF471 MAP3K4 ATOH1

Column: pgen.1004772.s004.xlsx-1013_391-Gene_symbol
Genes (435): CD109 DDX31 DUS1L DNAH10 FUT2 PIK3R6 MYD88 PITX1 FAAH2 OMA1 ITSN1 ROBO2 RYR2 DMKN GTF3C5 C5 CUX1 PODN RELN TAF2 RBM10 TJP3 DNAH11 GAD2 SASS6 SPHKAP MUC16 EPS15L1 HEATR1 CREB3 TSNARE1 MYOF CAPN8 APBB2 OR2F1 CCDC60 LILRB5 EIF4G3 LZTS2 CDYL2 SAXO5 ITGAL ORC3 CPEB3 TUT1 RGS14 NOTCH2 IGSF8 KCNJ3 MYO9B SUFU BCAS3 RAD23B THTPA NAV3 HRH3 DYSF CEP290 TSPOAP1 TELO2 HEATR5A CHMP6 USP32 TACC2 CDH5 CNR2 PUS7 CD1E ENPP1 RIBC2 FBN3 WDR75 PRRG3 PREPL PISD RRM1 EPHA1 USHBP1 DYNC2I1 CCDC30 C6 CACNA1H PACRGL PBX3 CYGB STARD13 AMZ1 ITGA1 POPDC1 SLC9A8 BSDC1 CLSPN MICALL1 PEX26 LETM1 ROBO1 AKT3 ZNF717 ECHDC2 LMTK3 MT1G CNOT3 FERMT1 PER2 AGPAT5 DDX52 GMPS LRRIQ3 CCDC116 HTRA3 ANO6 SLC2A13 NPHS2 ZNF609 SIX5 THAP5 DUSP7 DNAJC13 CIB3 LPP EPS15 EHMT1 MCM8 ZNF174 CDC42BPG QRSL1 DRC7 WNK4 DHCR7 STRA6 PKP1 CFAP44 NFIB BBS5 BRD8 AKAP10 MYH2 ABCC9 PIEZO2 ZNF407 OXA1L KCTD16 PFKL NUMB FANCM TCF3 CRYBB1 MYO9A PTPN14 CDH9 ALAD MASTL CHRNB2 SCARA3 KIF14 DCAF11 DLK1 AGRN LDLRAD1 TOP3B CCDC7 ZNF397 SLC38A12 LRRC20 METRN RASSF4 NUDCD3 CUX2 MIDEAS ZNF341 FSIP1 RNF212 USP20 NUP93 USH1C TLR9 RAPSN GYPC NUDT7 MMRN1 NRG2 FBN1 FAAP100 TENM4 ACTL7A ATXN2 IRX4 FOXC1 ATM TRPV3 SUPT20HL1 WDR62 GTF2IRD1 ABCC1 CARS1 FARP1 ANO2 ZNF532 UBASH3A VSIG4 CMIP ZNF440 CLMP STON2 DPYSL5 TTC34 PRTG RPS6KA1 GOLGA3 NCAN LDB3 NIN PPFIBP2 TAOK3 PRAF2 ILDR1 NUP210 COL20A1 GATAD2A AGBL3 ROGDI SLC35B2 ANKRD12 MAGI1 CCDC127 NYAP1 MATR3 CFAP90 FGD6 AP5Z1 DAB1 MTOR HECTD4 PSG6 SSRP1 MISP PYROXD2 KCNMA1 RAI1 MMP15 LRRC15 RHBDF2 TSC2 CIAPIN1 LAPTM4B ENDOD1 NIBAN3 C14orf93 PCDHB9 KANSL1 TCF15 NOL9 CCDC184 CRTC2 VSTM4 TAS1R2 GABRA4 VWA3B NR6A1 TRIP12 ABCA2 NAGLU NAPRT HPS5 MAPK3 PRDM12 CAMSAP3 ZBTB40 DLG2 LZTR1 NID1 ULK4 FAM241A DPEP3 PADI1 PCDHA1 TMEM131L DISP3 MUS81 CLDN9 NIPSNAP3B GHR CALM1 PDXK SIGLEC11 ATF5 OR10R2 YPEL1 RTN4R DLEC1 MIIP ATP13A4 CAMK2D BAG3 GP2 MAP1B OR8J1 CBX6 MICAL3 DSEL LRRN2 NFASC NEB CCDC175 CAND2 SLC2A10 TENM2 FFAR4 ZFP64 SYNM TPST2 CFDP1 CALML6 SENP6 RTTN MORN4 PCNT STARD4 ZNF106 OR2D2 TNRC18 PTCH1 HAUS1 MUC6 BCR FCHSD2 ADAMTS5 SCAF1 SMOC2 CRAT DNAJC1 OR2T10 ZNF768 ZNF517 FASN SHISA2 ZNF729 TCF12 PARD3B PLA2G3 ABHD1 MTRR MNX1 CFAP45 C16orf96 SLC10A2 NPSR1 DPP3 SEMA3C PTPRS NUP160 JAG2 PTPRO ACTR5 SLC30A9 SHROOM2 KIR3DL2 MCM3AP APAF1 HSD3B1 RASSF10 CDKN1C WNK2 COL8A2 CTNNA3 MYO16 TLN2 MAN2B1 ADAMTS16 RBBP8NL PARP9 CSMD1 ANHX HK2 ADAMTS13 TTN LCNL1 SEZ6L JAKMIP3 CDK5RAP2 FLNB CEBPB KCTD1 CYP11B1 MRPS35 TAS1R1 HAVCR1 CEP250 SLC28A2 RANBP6 POTEF RTP4 PRDM13 NINL LEMD2 RANGAP1 STAT5B HELQ C1RL EID2 NPY2R PTPRK MYH1 BAHCC1 TACSTD2 PRPF8 ZNF574 TSC22D4 ERMP1 OAS2 TONSL BCAR1 HIVEP1 KTN1 WWC1 MROH5 ATP4A CSMD3 DPH6 MAOA PDSS1 ATP6V1B2 JHY MEX3A TOP3A TEX15 BTD MEPCE ADAMTS15 OR2S2 ABCA4 RILPL1 CORO1A ANKS1A ESCO2

Column: pgen.1004772.s004.xlsx-1045_400-Gene_symbol
Genes (552): PPP1R9B PRKCI COL6A2 SERPINB9 MYH3 ATP8B1 LRRC59 GCDH AEBP2 IGSF9B MAML3 BRIP1 KATNIP NDUFA7 PLEKHA7 PLEKHG4 CABP5 SPTBN2 GRIN2C UBR4 TERT CRYBG2 CDH26 ITGB2 NLRP6 PLEC PARS2 PSMD5 RIF1 SCN1A AFF4 ITIH4 TET2 FEZ2 CPEB2 FAT2 DNAJC5 CTSA ZNF749 HID1 CCDC138 ZNF383 TTC29 CACNA1H AP1M1 HMGXB4 ATG2B GPR142 CLMP CCDC146 GPR155 MTHFR SON LRRC66 OSBPL11 C3 ARMCX4 SRP72 ACOT6 HPD CEBPA CHL1 SLC16A3 RETREG2 ASTN2 PTPN5 HPS1 GGT5 KRTAP5-11 USF3 IRAG2 ZNF792 AKR7A2 RALGDS UBA7 VXN NECAB2 STAM2 MED24 PRR27 SLC6A4 SLC19A2 OSBP TENT5A TRPM5 IQGAP3 JUNB HSPA4L ZNF233 WIF1 ACAD10 ZIM3 ARHGAP21 LILRA5 LTBP2 ZNF574 MTUS2 FREM1 ECPAS BPI SIN3A PGD EN2 ZIC5 TTC16 FMNL3 UBE2Q2 PCDHB6 TOMM40L CX3CR1 RIN2 MAGI1 SLC19A1 ATAD3A MAP3K4 ILK LSR CEP85 PPFIA3 ZFHX3 HPS4 GATA2 BAZ1B ICOSLG MEX3B MYH13 CHAT ANKRD30A KCTD17 MYLK3 LAPTM5 F7 SFN FZD7 COG6 FOXL1 C5 TBX6 CNN2 AMER1 DNAH8 MED1 RBBP8NL EDRF1 LTBP1 COL6A5 KIF21A TRIP6 RIPOR2 PREX1 AKR1E2 LARP1B DNAH17 TPPP PTK2 RGSL1 PIK3CD CEP250 TNFRSF11A ACOT8 PTK6 CAMSAP1 ACTL6A CYLC1 OR5B12 CDK10 CATSPERE IL17RA DMWD SRRD ADGRD2 CRISPLD2 UBE4B DNAH1 TMPRSS7 ZNF536 FAM47B YIPF1 CASKIN2 ORC2 GCKR MLXIPL SURF2 TTYH1 ESPNL ERGIC2 GPI ZNF648 MORN1 MYO18A XKR4 LCN15 SLC7A9 SPAG6 PRR32 ARHGAP27 CNOT3 PLCG2 LRIG3 COL7A1 OR5L2 NGEF SDCCAG8 OR10A6 MINAR1 ZNF30 CELA3A NEUROD4 CHD4 CACNA1G DOCK10 ACTR5 ARFGAP1 TULP3 GLYATL3 HEBP1 DNALI1 VASP BDKRB1 OTOA ASAP3 ANO9 MCM7 YME1L1 LRRIQ1 SLIT3 ABHD16A LYZL4 PICALM KIF26B CPE CMIP ATP9A DEFB118 OR5AC2 PHF12 SLC26A9 TCP11 SLC6A11 AEBP1 STRBP KRTAP27-1 ZSWIM5 DNAH12 TRAPPC10 LTK PFKFB3 DPEP2 ZNF354B ASCC2 CDK5RAP1 GNG4 BACH2 UNKL ABCB6 ATF7 KIF26A PSD3 MPC1 RIC1 KMT2A KRTAP6-3 FGF8 MCOLN1 CFAP46 PHC1 RP1L1 CCDC13 PITPNM2 SIGLEC9 LRRC3C FBL CCNH GPRIN1 ITGA11 KIF11 CCDC71L TRANK1 MGAM MYO18B ALKBH1 SESN1 SUGP1 ZNF442 EVPLL CLSTN1 SMC2 PREX2 ADGRG4 PRSS35 MYMK ZSWIM3 GPR32 FRMD3 CDX2 PCDH9 NWD1 SFTPC PUM3 CROCC CD14 SCN4B ZBTB21 UTP11 KANSL1L PARPBP CTNNA1 PIDD1 PDZD7 GZMB GTF2IRD1 CARD6 SPSB3 PIGQ GRIN3B IKBKB LGALS16 HIF3A CHST10 KDM5A PKD1L2 SEZ6 GIGYF2 CIDEB UTP4 NAPSA DEPDC4 DMRTA1 TPBGL SULT1B1 SPAG1 UPK3A TRDN ZYG11B ITIH1 ADAMTSL4 HES4 MS4A4A CHRNA4 SLC12A2 DEFB132 IGHMBP2 NIPBL PC AKR1B10 TMEM214 CACNA1E PPP1R15A RBM19 TLN2 ODAD2 CNTRL RSPH6A TGM1 MSANTD2 STX4 PKP1 ERICH6 PLEKHF1 CEP192 CYP4F12 ASIC4 RNF43 MINDY1 CCNF SPINK5 ACAP3 AP5Z1 SCARA3 PTDSS2 CLMB MYOCD PLA2G3 AGRN DCC UNC13B CYP4F22 DMRTA2 VWA2 CLASRP PECR SDK1 SLC25A41 LRTM3 SMG7 UTP20 SOBP SCN5A EYA4 DRD3 CCDC18 DNAAF2 PAXBP1 OR7E24 ADAMTS10 PLCG1 PPFIA1 RNF17 MYOM3 KLF17 ABTB2 GZF1 MAMDC4 IFI44L SLC24A4 SLC25A45 FDPS CATSPER1 TTL CCN2 TMEM170A MON1B PLEKHH3 PTPN4 LPIN3 SAMD11 SLC6A15 MATK MEI1 KRT8 SORCS2 SART1 CAPRIN2 AKAP12 ABI1 ABHD6 PLG OR5F1 DICER1 RIMS2 ZNF45 SLC26A11 RBM34 PELP1 HSD17B7 CDCP2 AK9 MFSD12 EMC1 GRIA2 UAP1L1 SERPINB11 SLC38A3 ARHGAP24 NGFR CACHD1 LCOR SPSB2 CACNG6 ATP8B4 SHKBP1 DNAAF5 CLDN16 SUPT5H LRRC43 ZFHX4 SH3GLB2 CDK5RAP2 AHNAK2 RRP12 CHST15 ZNF17 GRIN2D TRIM28 HELZ2 POLG2 CATSPER2 IQCH TRUB1 PPP1R12C SH3BP5L ASNSD1 USP11 TAAR2 MROH5 KCTD16 USP31 MPHOSPH6 FHIT PLCH1 SPINK6 NFAT5 OGFOD2 CAPN15 POLL CYP4A22 ARB2A KRT34 SFTPB ADAT1 CREB3L1 PDE8B RXYLT1 DNAH11 AQP12B DHX36 ARMC5 SPOCD1 NRDC ATMIN ALDH3B2 GLRX5 SMG6 VPS13D SMAD7 AK5 COMMD5 MYH2 MTR CHD8 FHOD3 RIPOR3 TXNDC16 NAT10 CFAP57 MLLT10 ZNF808 CSMD2 NUMA1 TNFRSF14 MCF2L SLC22A13 RUNDC1 ESRRG SH3D19 ZNF12 NIBAN3 PRDM12 GTF3C1 CCDC149 SIGLEC12 PAPPA ANKRD23 PLEKHN1 TRMO UPP2 POP4 PASD1 ZNF732 ADGRE2 FAT1 MS4A6A CLIP2 SLC2A1 NOTCH3 ZNF112 ANO7 CYP2W1 SLC45A4 IL26 DNAH14 TMC3

Column: pgen.1004772.s004.xlsx-1164_429-Gene_symbol
Genes (365): POLR1A IGF2R LAMA5 CD53 TTC3 RNF115 TLE6 ETFB TRMT2A SLC28A2 ZKSCAN5 ZGRF1 DNAH2 KIF5A SEMA3A SULT1C4 SEMA5A GJA8 NUDCD3 SCAND3 BTBD19 VPS13B ZBTB4 TTLL4 PGR MYO1G H3C7 ATPAF1 ITGA11 NCOA3 HID1 ARHGAP4 CACNA1A KMT2A KRT25 GRM1 IL18R1 MPO ASXL3 PZP MAPK8 RMP64 LCN6 SLC27A3 BLM KLF10 SLC26A11 PLD5 NOC4L ZNF296 PTCD3 GLRB PDE3A FAM171A2 RNF6 TMPRSS2 PTPRZ1 KIAA1614 BRIP1 DGKA SPNS1 FSTL4 NYX USP54 ELF2 GABRQ OR5B12 MYORG DRC8 CACNA1S CDK11B PCGF3 STXBP5L BRCA1 OR5T3 ANKRD12 CFAP43 COL2A1 SALL4 SOX9 DCHS2 TPBG CEP170B SLC22A25 STX11 USH2A CRTAP ZC3H10 PROX1 BBS2 EEF1D FCGBP PRDM1 ITPR1 DBH HOMER2 SH3TC1 RREB1 ENPP2 ZNF217 ARMC9 PTPRD SYNE1 SLC12A7 KIAA0825 CNOT3 ZNF441 C1S PER3 LUZP1 SELENOO TWSG1 FMR1NB FNDC1 KIRREL3 P2RX7 NTM CD109 ZMYM6 GPM6A SESN3 ZDHHC21 COL28A1 ANKS3 SLC16A12 CEP68 STAMBP EFCAB6 CSTPP1 GSS OVCH1 GCKR DSP TMEM181 IFIT1B SOWAHB DTNB OR8I2 NCOA6 SLC2A11 NKX2-2 RASAL1 PCDH12 CCDC174 WDR86 APOOL HSD17B2 C2CD2L PLCH2 SPATA31F1 FN1 PRDX2 WDFY2 NRK SPAG9 CACNA1C SLC6A4 ALOX12B CCL8 LIPC LILRB3 PPP6R2 KLHL33 CD5L CNNM4 CSMD3 DPP7 ADGB PIGQ OR1L4 TNFSF15 ZMYND15 KCNH8 CD1A ABCA6 PADI2 C18orf63 PTGR3 ABHD15 KAT6A ZFP69B ATP6V1B2 CCDC86 ZNF677 NCAM1 PCSK1 ANXA1 GON4L PAXBP1 C4orf17 PRSS12 ROS1 GEN1 MYO7B NUP210L DDRGK1 NCAPG2 TNFAIP3 MYCN RPL27 PPP4R1 PKDREJ PKD1 CRYBG3 ASB11 TEDDM1 TMCC3 ALDH7A1 CAD GGH RELN CPAMD8 OBSCN KRT26 SPNS2 SUMF2 PRRT2 AFF3 ABL1 SMG1 RECK SCGB2B2 RPGR NCAN KLRG1 PRAM1 SGSM1 EAF1 ZNF839 GRM8 SLC25A44 ARHGEF12 CYP11B2 FABP6 YY1AP1 DUSP10 INCENP EDIL3 ZNFX1 HIVEP2 RRM2 CLTCL1 PLG SLC6A20 FGR SNAPC4 FOXB2 LRRIQ1 ZNF580 ZNF493 XPO6 MAP3K9 TSPOAP1 PGM1 OPN1LW RFX1 MRTFB NAGA PDLIM7 GALNT8 USP53 CCDC150 PRLR TICRR ITIH2 MIER2 GNAT2 WDR1 NUP153 SCGB1D2 EHMT1 ATP6V0A4 MMP17 LRRC43 TSACC ARHGEF40 SPINDOC RASGRF1 ZNF780A CYP26B1 PIGR TEKT1 C9 FBXO40 ROBO2 INSL6 HECW2 N4BP3 VPS13C KDM3A STAT3 BRF2 BRWD1 PLCB3 INHA USF3 PRSS41 MUTYH ATP6V1D NHLRC2 CILK1 TECTA ULK1 AMZ1 EIF3B BAZ1B ITGB6 SLC37A3 AIFM3 DCAF8L1 IGFBP6 CTCF ZFP30 MAGI1 P2RX6 PGA5 DOCK5 TJP1 ASCC3 NOP2 GJB4 INPP5K PXDNL TMEM132E SDK1 RC3H2 SMCHD1 RRP7A HS3ST6 OBI1 PLA2G2A QSER1 SORBS1 ADORA1 EEF1A2 TBC1D32 ERBB4 SYCP2 KRT71 ZNF772 CCDC89 KLHL20 GRIK1 ADAMTS10 KHDC3L VAX2 ASTN1 KDM2B KIF13A SEPTIN9 HINT2 ZNF117 PARD3B KDM8 MGAT5B PPP2R2C TUBG1 ROCK1 SORCS3 TRPM3 RASGRF2 OR10A6 S1PR2 GRM4 LONP1

Column: pgen.1004772.s004.xlsx-1312_477-Gene_symbol
Genes (380): THOC6 WDR27 PDXP SETD5 NDST2 NACA2 ZNF266 EGFR RHOBTB3 HCFC1 LRCH1 NAPSA OBSCN PEX2 MYH9 TSPO2 RIPOR3 EPHA6 TSPEAR SPATA31D1 DHRS2 DCC ADAMTS18 BTBD10 TANC2 PGAP1 PRKCQ CEP68 APC LCOR SGTA PYCR1 DNAH7 LPA PODNL1 AKAP11 IRS1 TNXB LRGUK ZNF791 NOTCH4 TLE1 MYO15A CRB2 ELAC2 TIPE1 TTLL10 MYBPHL NUP210 PPP1R16B BRMS1L ARHGEF11 HRNR CSNK1A1 CROCC PLEKHA1 HKDC1 SLC9A5 FBXO40 BAZ2B TRIM28 USP25 IRAG1 TM4SF20 OR5D16 C3 CAPN3 TOGARAM2 TENM4 OR6C70 ZNF471 ITIH5 CTTNBP2 PARP12 COL6A2 PKHD1 PLEKHA6 FGD6 THRAP3 ITGB3 SPHKAP SCAF4 FKBP5 PYY AKNA PATE4 FBXW7 SLTM TXNDC16 SLC45A4 ARMC5 ADD1 PCDHB9 INVS RNF114 B3GNT9 CDC42BPB OR13J1 XPO5 CDH23 ENDOV SFRP4 HTRA1 SETD1A THBD TUT1 HES4 FLG GGCX CNTNAP2 KPNA7 EIF4E1B CBX3 DMBT1 OR4D5 NPC1L1 DLL1 ZBTB24 PSMD8 IPPK PRTG CAPN9 PLA2G6 ITSN1 LRRC31 CAPN15 PDCD7 STEAP3 DENND5A EFHD1 SESN1 KLHDC7A C1QB MYH3 COLEC12 C1QTNF9 MYH4 UBE3A KRTAP13-1 CYP2C8 FMNL3 LRP1B MRPS18B ZNF765 VWA5B2 PHC3 SEH1L ADAT1 TYMP RELB CASP7 RAD52 ADAMTSL1 KIRREL2 FSIP2 TMC1 PREX1 GLS SCN7A RNFT1 ZC3H12C MDN1 ITSN2 INHBB PCNT ESPL1 NYAP1 SOAT2 GBP1 DNAH17 LCN2 EGR2 PLA2G4F ARAP3 SPOUT1 GCLC PDE4DIP MRC2 RESF1 PPARD DHODH ABCC8 TAF4 NWD2 EPHB1 PRDM1 ZC3HAV1 CCR4 EYS TAF1A NMRK2 MBOAT1 NRDE2 IQGAP1 ASTL SYT5 TSPYL5 HACD4 IQCB1 MVD ADGRA3 PSD3 DQX1 IMPG2 INTS1 CREBBP MYO3A FAM193A TEX14 HHIPL2 TBXAS1 GALNT8 NCAPG SGSM2 PEAR1 PAPOLG PCIF1 PIK3R6 AMMECR1 CLSPN ATP6V1A HHLA2 MYO16 TSC22D2 ENTPD4 SMCP MIA3 OXCT1 C16orf90 ECE1 ATXN7 LIPA SERPINF2 XPNPEP3 ANO8 LRRK2 UNC5C DRG2 EEA1 PPP1R10 PRMT5 ATXN7L2 WNK1 DENND1A ITPR3 PIAS4 ZNF141 POLRMT SLC39A6 CEP162 NUP205 ASH1L CELSR2 RPGRIP1L CILP LBP OR56A4 MAT1A OR1A1 ACE SHISAL2B TCF25 NEB FBXO7 TTC7B DENND2D ZBTB41 ANKRD53 FANCM TUSC3 CBY3 NPAS4 ERCC4 GPR162 CIZ1 SLC35A2 TNFAIP2 LTBP1 NOP14 ASCL1 HID1 ZNF416 DVL1 RBFA ACKR3 FRYL FCSK NUMA1 CCDC8 CST5 KATNAL2 FGFBP3 DSG3 ARHGEF28 C2CD4C BRPF1 COPB1 DLC1 PLIN4 NAA10 NOC2L SCARF2 TAS1R3 PRXL2B KPNA1 WDR72 IL36R NFATC4 NAGA RAVER1 PNISR RNF157 ERI1 KLHL17 AMPH WDFY3 BAK1 SLC10A3 POLG PLCB1 MARCKSL1 NEXMIF GPIHBP1 COL4A3 TMEM131 HSPG2 NR5A2 FAM186A STAU1 SRGAP3 RRP12 ATAT1 KBTBD13 PIK3CB CFH COMP ARID1B CLTCL1 SRRM2 ARHGAP10 SETDB1 STAT4 SPAG17 SLC27A3 BABAM1 CFHR3 FRS2 CCDC33 ALDH3A2 ZNF451 LPIN1 SYCP1 HEATR5B FASN PPP1R9A ASXL3 ABCA10 CD300C APOLD1 COL18A1 RTKN MKKS NT5DC1 RASGRP1 ILKAP ANKRD16 LIME1 B3GALT1 PHACTR2 LAMA5 TRIM9 TFEB VTCN1 GIMAP7 SIPA1L3 TACC2 ANKRD26 MYOD1 PHRF1 CDHR5

Column: pgen.1004772.s004.xlsx-1396_504-Gene_symbol
Genes (397): ODAD2 AK8 RYR3 H2BC3 EFCAB5 PALM ALAS2 ZNF135 PKHD1L1 FRMPD1 MUC16 RBM33 DIS3L2 NSUN5 TOMM70 DEFB128 KRT16 TMEM132C PRORP INTS15 SPTAN1 SLC25A27 IQGAP1 OR52K1 C1orf94 TNS3 RIC8A RPH3AL ZBED4 STK17B RBP1 B4GALNT4 SAG HSPA9 SKIC3 ANKIB1 FRMD4A FBXL12 KCP ZNF611 RAD50 SRRM2 BDKRB1 ZCCHC10 KRT36 SDHAF3 PROCR KRT14 ZNF33A PLAC8L1 PI4KB TJP3 TBL1XR1 CREB3L1 DOCK1 SND1 MKI67 OR1S2 MARCO LRP10 CPSF4L KCNH2 CAPN6 ITPR2 PATJ NBAS CNPY1 PAPPA2 ABTB2 SNX13 MICAL3 KLF15 PSMC5 HOXC12 FRMPD2 TUBGCP2 NID2 DLG4 ZNF646 CGN HLA-E NUMA1 ABCB6 RABGGTA ATP2B3 FSTL5 RCC2 SHROOM2 SSTR3 POU3F3 PHACTR3 SCAMP3 UBR1 ZNF423 NUBP2 SPINT1 TOP1 IL17RD QRICH2 SYT6 TUBA1B SKIC2 FBXO41 BRCA1 NT5M ZNF527 KIAA0753 PKP1 ATPAF2 ZNF879 WDR81 CDH15 CSMD1 NOL6 LRRK1 GDA TNFRSF18 CLPB CTNNA3 AMPH HTRA3 PIDD1 CC2D1A KIF17 MAEA PROS1 CNGB1 H2AC1 GLDC NHS ACO2 RFC1 CACNA1B KIF26B CD163L1 MECP2 VANGL1 SEC23IP TRPM4 CELSR2 LRIG1 WNT6 TEP1 PLCB1 ATP10B TTN NFE2L2 HPS3 SUPT6H KIFC1 SMG1 ZNF783 PODXL2 FOXD4L1 RPLP2 PTGFRN OR52N4 FAM81A BTRC LMNB2 PHLDB3 HIVEP2 DLEC1 CHD6 SEC22A RNPEP ZNF425 USP20 SPON1 ADSL DHX8 NRDE2 WNT10B MAN2A2 MUC2 KAT2B CACNB2 MYO7B PPM1D GBF1 SI DYNC2I2 GNS CLEC16A PYCARD AR OR7G3 CASP14 ZFTRAF1 TBX10 PRRC2B SPAG9 AVPR2 ZBTB5 FBXO3 RIMS2 SAR1B ABCD1 C10orf90 SPDEF KRCC1 BBOF1 ADAMTS9 DNHD1 ANKAR PZP CATSPERT IL17F ALG12 CRMP1 CNST IPO4 RSPO1 NEB ARAP1 RANBP3L LDLR NFKBIB MCF2L2 PTPN3 SPATA6L MYH14 CRKL MYH7B NOX4 SCFD1 DMBT1 RSRC2 UNC5CL GPR176 CIT ATP4A POGLUT2 ZNF593 CRLS1 KIF3A GRK3 LCN2 HSPA12B TERB1 A2ML1 C6 PRSS36 SEC16B HAS3 GABRA5 ZNF451 UTP25 PRRC2A HSPH1 EXOSC3 JPH1 ADGRV1 PCGF3 OR4E2 CD82 MAF COL7A1 NACA SERPINB11 OSBP2 MCL1 ATP6V1G1 PLK3 SHOX2 RC3H1 EXOG SCRIB VWA3B BCAN UBR4 PPM1E PTH2R ZNF592 RFX8 IRF3 ABHD1 POP1 FCAR KDM2B FCSK TNFRSF4 ADRM1 DIPK1C ADGRG1 C2CD2L BRAT1 ADAMTS15 SH3BP5L MRPL16 ZFHX4 PIK3CD SOHLH1 LFNG GSKIP PRR18 PARVG MAP1S MEAK7 NLRP6 MPP1 BAG3 C1orf87 CUBN TSBP1 BCAT2 DCLRE1A ATP1A4 HTR3B DAG1 BAHCC1 SEMA5A RELL1 C4orf17 CACNA1D SMARCC2 DLG5 BEND4 CAPN7 TAS2R1 ABCC1 GORASP1 COL19A1 DSEL ADAMTS13 KIF1C BNC1 CPAMD8 ADAMTS2 OSGIN1 LTBP3 SETD1A PIGN SEMA6B HDLBP MACC1 AFAP1L1 TET1 CFAP46 EPS15L1 ZNF689 DIS3 IGSF5 KRT32 CTBP2 DNAH3 CALHM3 ARHGEF15 ARHGAP4 MAMDC4 SERPINI1 PABPC1 CFAP251 FAT1 DERA ZKSCAN2 TUT4 HLA-DOA ALB MLN ZFHX2 GPR45 NES PCSK6 NPR3 PKD1L2 ZBTB37 HAPLN3 SMARCA2 PCDHB15 ERICH6 GDAP1L1 EFHC1 CD226 TARS1 RCBTB1 FAT2 CCDC66 ANKMY1 RFT1 GCN1 HEBP2 AKAP9 ACAN MYO5C EP300 MRTFB MYOM3 TIGD4 SIRT1 NDST4 CSHL1 ARMC9 DNASE1 SLIT3 CFAP53 STAT6

Column: pgen.1004772.s004.xlsx-1405_506-Gene_symbol
Genes (339): CLCN1 DCTN1 HSPG2 CEBPZ NAGLU TARS2 KRT10 LTF CLDN1 PTRHD1 ZNF264 HYDIN SAP130 ZNF101 IL20RA TAF1C NOD1 GGT5 PMPCA PCDH12 CIART GPR39 SLIT3 FZD1 TAF7 ARHGAP28 CHP2 IQCE PITPNM3 RGS6 AQP12B PLCD4 SPOCK1 VIL1 KBTBD13 TP53I3 TRIP11 COL18A1 SACK1C OAZ2 ARID4A MGAT4B CILP PLG SCFD2 DOT1L EXTL2 BLM CFAP210 HFM1 PFKL RASAL1 TEX14 SPTBN2 DFFA DMRT3 KIF21B ADAMTS17 SLC39A14 ASTN1 DHX34 ZNF160 MORF4L1 OPLAH GDF6 DEUP1 TEX15 GRN LEMD3 PRSS23 HNRNPM COL12A1 NEFH MYO1F FLG2 TSLIG1 HCN3 PCDHB4 PGAP6 TECPR2 DENND4A NEK6 TTN MTCL1 VSTM5 PER3 ATG2B PIGG SPANXN2 ARL5C DCHS1 FAHD2A C3 RPAP1 PWWP2B MAST4 CUL9 ASIC3 NEUROD4 AGTPBP1 CRB1 FNDC1 ASB1 ATP8B2 MACC1 ECPAS FASN NCAM1 ITGA2B COL7A1 HEPH PROB1 HIP1R SLC16A3 DGKH LIPJ SIGLEC9 NGLY1 CREBRF TUSC1 SMARCA4 EGFLAM DRC10 C14orf180 GPNMB SLC25A2 SNRNP200 ADAP1 GSG1 TNC ZNF16 CDC14A IGSF1 ESYT1 PDCD7 DCHS2 PDPR TENM3 NIPA2 SF1 TRIM59 FGD6 MINPP1 PDZD2 COL4A3 RPF1 PPL MAMDC2 SYNPO2L LEPR RALGAPA1 NOL11 MARCHF5 MST1R PRKD3 SRXN1 IMPA1 GRIP2 EP400 FSTL5 NOXA1 DBX1 CLCN7 PNPLA6 FBXL6 FGF3 ANAPC2 USHBP1 NUP214 ASCL1 TSKS ACTN2 COBL DENND6A POLR3A CRIM1 OAS3 TTC23 KRTAP16-1 ERVMER34-1 TTC21B MOAP1 FARP1 KLC1 LAMA3 RGS9 SLC43A1 ERCC6 MOCOS PPP1R26 RGS2 IRF4 ST3GAL4 ESF1 SCUBE1 ASB2 PARP14 LAMB4 ST7L CD1D BEST3 SOAT2 ATP10D PCBP4 WDR90 PSMC1 PLIN4 NOTCH1 DLGAP2 SREBF1 SKIDA1 PLEKHG4 TENM2 XBP1 LRRC38 CNNM4 CFAP90 ESCO1 SETDB1 PSPC1 OR5V1 FLNC PTPRF GTPBP3 MKI67 AEN CRTC2 ELFN1 CEP85 FXN ABCA7 LAMB1 GBP3 MYO18A APOBEC3D SLC44A5 SLF2 ANKZF1 NCOR2 COL16A1 LTV1 ADAMTS2 FBXO10 MYCBP2 AKNA RTKN TCF21 ZNF609 KIF5B DNASE1 TRADD KNL1 SLC6A5 LTB4R MUSK NUTM1 DNAH6 ARFGEF3 ABL1 RRH LRRC4C EDF1 GPR156 MPPED1 CLEC16A POFUT3 VPS18 PLAA KIF1C MYOM1 CCDC9 ERMP1 NFATC3 EPN3 ZDBF2 MARK2 TAF5 EVC2 DNAH1 ANKUB1 GALNT12 SPECC1 SCARA5 KRT24 CAGE1 PHTF2 SMARCD2 ZNF778 CMKLR1 TMEM100 ABCB9 COLGALT1 VARS2 SYNE2 PIP4K2C HEATR6 IGFALS PCCB GPR179 ARMH4 UBTD1 KIF14 C6orf132 SNAPC4 ZNF616 RAG2 GIMAP4 ENO1 TMEM61 LRRCC1 FETUB ZBTB17 STAMBPL1 ATP4B SPINK7 MSTN PRMT2IP SSC5D PTPRG LONRF1 BAG3 MYH1 TLL1 GSK3A PITPNM2 NFKBIZ ELN CFAP92 GCN1 ADAMTS15 CELF4 KLC2 ZNF133 EML6 CSMD2 SLC14A2 ENTR1 MUC16 MYOM2

Column: pgen.1004772.s004.xlsx-1439_518-Gene_symbol
Genes (353): PANK2 ZAN KIF27 DNASE1 SPHKAP PGLYRP3 DNHD1 KALRN TOX2 GALNT8 AHNAK CDIN1 CCDC34 TRRAP ZZEF1 SUN2 SLC26A9 GAS2L2 CFAP206 RNF213 ZNF469 ZNF879 MYO1H SLC17A5 CSNK1G2 CFAP45 TWIST1 ZBTB38 MTMR9 RETREG2 TMEM132B ARHGEF10L DMBT1 KCNQ1 XIAP CASP8AP2 POP4 NDUFAF1 ZGRF1 MACF1 IFI44 POLR3K SRP68 SLFN12 SFMBT2 ADGRE1 PROSER3 MMRN2 PDZD2 EME2 TRPM8 PTCD3 TOPORS SDHAF4 ADGRB2 PRKCSH KIF7 RIPOR3 DNAH6 CABYR NDUFAF4 PGGT1B ERRFI1 SFMBT1 ELAPOR2 SMYD5 MYPOP PABPC1L AP1B1 FAM47C DGAT2L6 PLXNA3 STRA6 OR51G2 CPSF2 CHD4 CDH3 FAM53C CRTC1 DGKZ FLG RPS3 CSMD3 ALDH1B1 RPL3L METTL26 MRC2 CATSPERD OARD1 ZNF831 NAIF1 COL27A1 MS4A4A NOTCH1 CPT1C IL4I1 TRIM58 ARSH SLC6A8 ZDHHC22 REPS1 SANBR ZNF142 FOXC2 MINAR1 RNASEH2B H1-3 APOB PIWIL3 KDM3B ARHGEF11 CDH7 PCDH19 LZTR1 MBOAT1 CDH10 TRPC4AP L1CAM USP54 RDH13 FCRL3 CCAR2 KCNK18 AMZ1 ATP6V1C2 SPEM1 SLC16A10 SLAIN2 ARHGAP10 C12orf56 TLR4 DNAH8 PLA2G12A AKAP11 KIF24 UBR5 POP1 LAMB2 RMND5B NLRC5 DMXL1 FABP4 FRMPD4 ASCC3 NT5DC1 KLF13 HS3ST1 QSER1 ERCC3 MYBBP1A ADAMTS18 KNDC1 MAP1LC3C ZNF778 MYOM3 VPS13D OXTR ALMS1 SRSF4 RHPN1 PLCD4 PTGS1 EFHB KCNN1 SORCS3 GPR132 IPO7 ANK2 FBXO31 MIER1 ITPR1 TRMT5 CELSR3 TMCO4 PRXL2A TRIM35 MYOD1 NAE1 ZNF689 CRB2 KIF3C ZC3HC1 KLK7 ATRN SLC22A12 GJB3 ABCA9 KRT14 MCC NAP1L3 CABS1 KRT7 RETNLB SCAMP2 TERT BRCA2 CD14 PALS1 KRT82 MRPL39 DCHS1 F12 NUP160 ARL14 OBSCN DENND4B ZNF91 SLC9A3 STS TAFA3 CPNE9 BPTF SS18L1 BBOF1 DES PHTF1 PI3 CTRC PINX1 ITPK1 ADGRB1 ARID4A RASGEF1C ASXL2 EPB42 SETD1A EXOC7 SHISA2 MAGEB1 RITA1 TRIOBP HYDIN PITPNA GRHL1 EOMES UFSP2 A4GNT UBA7 OR2T4 DCLRE1C OR1Q1 DYSF GTF2IRD1 KSR1 STOML3 CLNK GLI2 HCFC1 PLEC JMJD1C IFT172 MIA2 EMILIN2 ZFC3H1 PTPRD TCHHL1 SNCA PLA2G1B SLC7A7 FASN IER3 SYNE2 SMARCB1 PROCA1 SNTG2 ING1 NOC3L CEP126 ZFHX3 PRKDC RIMS2 GPX6 UAP1 SSX5 PALB2 TG LRRC8D KDM2B GPRASP3 TRANK1 POLR1A WNK1 COL24A1 DMXL2 CGNL1 SMYD3 HEPHL1 GPHN CTSW G6PC2 PDLIM5 SUPT3H PLEKHA8 AGPAT2 PROSER1 MCEMP1 TESPA1 TAS1R3 CDC42EP2 CLEC14A FCN1 KIAA0930 JAML DHRS7C MON1B NLGN1 MTRF1 DIP2A RTN4R KRT83 ZNF568 NCOA3 DSC2 DOCK7 TEDC1 TNS4 ADCY6 TAPBP FAM13A PDZRN4 CYP4F12 DNAJB9 AP5Z1 SPHK2 MYO7B GPC2 HAPLN3 WDR35 NUP210 TTBK2 CUBN EXD3 PITPNM3 AMOTL2 BAIAP2L1 GFOD1 PHLPP1 SELP P2RY4 PLXNA4 TUBGCP2 RNPEP ADCY8 LRRC43 PRKG1 C2orf78 LRRC61 ZNF30 SIGLEC6 TMEM131 APOA4 ZNF570 C5orf34
